Paper: PMC10009339
Gene lists read by software from the paper's tables and supplementary files (Rummagene). Names were converted to human gene symbols, whatever the organism studied; row order is not kept.

Column: main.nxml--Genes
Caption: were imported into Cytoscape software and analyzed by Metascape. A total of 73 genes (**Table 3**)  Genes and their degree valueALG3STT3BALG2STT3AB4GALT7LYPLA2CLCB3GNT6CLCF1LYPLA3AGPAT7GBGT1LGALS13GALNT7AASDHPPTPLA2G4BLRAT
Genes (19): AGPAT1, AGPAT2, AGPAT3, AGPAT4, AGPAT5, CDS1, CDS2, CHPT1, LPCAT4, PEMT, PISD, PLA2G15, PLA2G1B, PLA2G2F, PLA2G4A, PLA2G5, PLA2G6, PLD1, PLD2

Column: main.nxml--Genes_1
Genes (19): DGKD, DGKE, DGKZ, LCAT, LYPLA1, PLA2G10, PLA2G12A, PLA2G12B, PLA2G2A, PLA2G2D, PLA2G2E, PLA2G3, PLA2G4C, PLA2G4D, PLA2G4E, PLA2G4F, PLPP1, PLPP2, PLPP3

Column: main.nxml--Genes_2
Genes (19): AGK, ALG12, B3GNT2, B4GALT1, B4GALT2, B4GALT3, B4GALT4, B4GALT5, DGKA, DGKB, DGKG, DGKH, DGKI, DGKK, DGKQ, FUT9, GPAM, GPAT4, GPLD1

Column: main.nxml--Genes_3
Genes (17): AASDHPPT, ALG2, ALG3, B3GNT6, B4GALT7, CLC, CLCF1, GALNT7, GBGT1, LGALS13, LPCAT4, LRAT, LYPLA2, PLA2G15, PLA2G4B, STT3A, STT3B
